Paper: PMC2678177
Gene lists read by software from the paper's tables and supplementary files (Rummagene). Names were converted to human gene symbols, whatever the organism studied; row order is not kept.

Column: v2.xml-Table_1-Principlename
Genes (11): LILRA6, LILRA1, LILRB5, LILRA5, LILRA4, LILRB4, LILRA2, LILRB2, LILRB3, LILRA3, LILRB1
